Paper: PMC8940865
Gene lists read by software from the paper's tables and supplementary files (Rummagene). Names were converted to human gene symbols, whatever the organism studied; row order is not kept.

Column: 10126_2022_Article_10093.nxml--Gene_name
Caption: DEGs were validated by qRT-PCR to further validate the RNA-Seq results (Ge et al. **2**)  Primer sequences of the tested genes used in the quantitative RT-PCR analysisCYTBCDK2CDC45ORC1GAMTUGTPGMMRPsGP96HSC70HKCBRsHistidine methyltransferaseDPD
Genes (9): HSP90B1, ORC1, MT-CYB, DPYD, GAMT, SLC35A2, HSPA8, CDC45, CDK2
